Paper: PMC5822872
Gene lists read by software from the paper's tables and supplementary files (Rummagene). Names were converted to human gene symbols, whatever the organism studied; row order is not kept.

Column: MI2018-3586132.nxml--Symbol
Caption: approach for proteins interacting with PB1-F2. A dozen proteins were identified as listed in **Table 1**  PB1-F2 interacting proteins identified by the yeast two-hybrid systemUXTCOMMD1COL1A2FN1MTHFD1PEX12SNX14SIVA1RAI2RUFY3HAX1IGH
Genes (12): PEX12 HAX1 FN1 RAI2 SIVA1 SNX14 UXT COMMD1 MTHFD1 IGH RUFY3 COL1A2
